Paper: PMC12182656
Source: Rummagene, which extracts columns of genes from supplementary tables. Genes are given as human symbols even where the study used another organism, and not in the table's order.

Column: 12967_2025_6770_MOESM1_ESM.docx-0-Protein_name
Genes (34): ADA, ADGRG1, ANGPT1, CA9, CCL13, CCL19, CCL2, CCL7, CD244, CD28, CD4, CD40, CD40LG, CD8A, CRTAM, CXCL1, CXCL11, CXCL9, EGF, FASLG, FGF2, GZMH, IL18, IL2, IL6, IL7, NOS3, PDCD1, PGF, TEK, TNFRSF9, TNFSF10, TNFSF12, TNFSF14

Column: 12967_2025_6770_MOESM1_ESM.docx-1-Protein_name
Genes (37): ANGPT2, ARG1, CCL17, CCL20, CCL23, CCL3, CCL4, CCL8, CD27, CD274, CD5, CD70, CX3CL1, CXCL10, CXCL12, CXCL13, CXCL5, DCN, GZMA, HGF, HMOX1, ICOSLG, IL10, IL13, IL4, IL5, KLRD1, LAMP3, MMP12, MMP7, NCR1, PDCD1LG2, PTN, TNFRSF12A, TNFRSF21, TNFRSF4, VEGFA

Column: 12967_2025_6770_MOESM1_ESM.docx-2-Protein_name
Genes (8): CD83, CSF1, GZMB, IFNG, IL15, KIR3DL1, LAG3, TNF
